Source: Rummagene, which extracts columns of genes from supplementary tables. Genes are given as human symbols even where the study used another organism, and not in the table's order.

Genes (19): ACE, ACTB, ALB, CD9, CES5A, CST6, EDIL3, ELSPBP1, ENPP3, MME, MSMB, NPC2, NPPC, PROM2, PYY, RAC3, RNASE9, SOD1, WFDC2
Column: v1.xml-Table_1-Protein

Genes (2249): A1BG, AACS, AAMDC, AARS1, ABCA5, ABCB5, ABCC1, ABCC12, ABCE1, ABCG2, ABHD11, ABHD14A, ABHD14B, ABHD17B, ABI1, ABO, ABR, ABRACL, ACAA2, ACACB, ACADVL, ACAT1, ACAT2, ACE, ACE2, ACHE, ACLY, ACO1, ACO2, ACP1, ACP2, ACP3, ACP5, ACR, ACRV1, ACSBG2, ACSL3, ACSL4, ACSL5, ACSL6, ACSS1, ACSS2, ACTL7B, ACTN4, ACTR10, ACTR1A, ACTR2, ACTR3, ACTRT2, ACTRT3, ACVR1B, ADAM10, ADAM15, ADAM18, ADAM28, ADAM32, ADAM7, ADAM9, ADAMTS19, ADAMTSL4, ADCY7, ADD3, ADGRD1, ADGRG2, ADGRG6, ADGRL1, ADI1, ADK, ADM, ADPGK, ADRM1, ADSL, ADSS1, ADSS2, AFAP1L2, AFDN, AGA, AGR2, AGRN, AGT, AHCY, AHCYL1, AHNAK, AHSA1, AHSG, AIDA, AIFM2, AIP, AK1, AK2, AK3, AK7, AKAP14, AKAP3, AKAP4, AKR1A1, AKR1B1, AKT2, ALB, ALCAM, ALDH1A1, ALDH1A2, ALDH2, ALDH3A2, ALDH7A1, ALDH9A1, ALDOA, ALDOB, ALDOC, ALMS1, ALPL, AMBP, AMDHD2, AMPD2, AMZ2, ANKFY1, ANKIB1, ANKMY1, ANKRD13A, ANKRD17, ANKRD42, ANO1, ANO5, ANO6, ANPEP, ANXA1, ANXA11, ANXA2, ANXA3, ANXA4, ANXA5, ANXA6, ANXA7, AOX1, AP1B1, AP1G1, AP1M1, AP1M2, AP1S2, AP2A1, AP2A2, AP2B1, AP2S1, APCDD1, APEH, APH1A, APH1B, APLP2, APMAP, APOA2, APOC3, APOD, APOE, APOH, APP, APPL1, APRT, AQP2, AQP7, AQP9, ARF1, ARF4, ARF6, ARFGEF1, ARFGEF2, ARHGAP12, ARHGAP18, ARHGAP39, ARHGAP5, ARHGDIA, ARHGDIB, ARHGEF1, ARIH2, ARL13B, ARL15, ARL2, ARL2BP, ARL3, ARL6, ARL6IP1, ARL8B, ARMC3, ARMC8, ARMH3, ARPC1B, ARPC2, ARPC3, ARPC5, ARRDC5, ARSA, ARSB, ARSG, ART3, AS3MT, ASAH1, ASL, ASPA, ASPSCR1, ASRGL1, ASS1, ATF6, ATG3, ATG7, ATIC, ATL3, ATOX1, ATP11A, ATP11B, ATP11C, ATP13A4, ATP1A1, ATP1B1, ATP1B3, ATP2B1, ATP2C2, ATP5F1A, ATP5F1B, ATP5F1D, ATP5IF1, ATP5PB, ATP5PD, ATP6AP1, ATP6AP2, ATP6V0A1, ATP6V0C, ATP6V0D1, ATP6V0D2, ATP6V1A, ATP6V1B2, ATP6V1C1, ATP6V1C2, ATP6V1D, ATP6V1E1, ATP6V1E2, ATP6V1F, ATP6V1G1, ATP6V1H, ATP7B, ATP8B1, ATP8B2, ATP8B3, ATP9A, ATRN, ATXN10, AZU1, B2M, B3GAT3, B4GALNT2, B4GALT1, B4GALT3, B4GALT5, B9D2, BAG4, BAG5, BAG6, BAIAP2, BAIAP2L1, BANF1, BAX, BCAM, BCAP31, BDH1, BHMT, BIN1, BIN2, BLMH, BLVRA, BLVRB, BMPR1A, BMPR2, BOLA3, BPGM, BPI, BPIFA1, BPIFB1, BPIFB2, BPNT1, BRI3, BRK1, BROX, BSG, BSPRY, BTD, BZW1, BZW2, C1GALT1C1, C1QBP, C1R, C9, CA2, CAB39, CABYR, CACNA2D1, CACNA2D2, CACYBP, CADM1, CALM2, CALR, CALU, CAMK2B, CAND1, CANT1, CANX, CAP1, CAPG, CAPN1, CAPN11, CAPN2, CAPN5, CAPN7, CAPNS1, CAPS, CAPZA2, CARHSP1, CARMIL1, CASP3, CASP8, CAST, CAT, CATSPERT, CBS, CC2D1B, CCDC134, CCDC136, CCDC137, CCDC25, CCDC27, CCDC40, CCDC63, CCDC81, CCIN, CCK, CCL25, CCM2, CCN1, CCNY, CCNYL1, CCS, CCT2, CCT3, CCT4, CCT5, CCT6A, CCT6B, CCT7, CCT8, CD101, CD109, CD177, CD2AP, CD37, CD46, CD47, CD58, CD59, CD80, CD81, CD82, CD8A, CD9, CDC34, CDC37, CDC42, CDC42BPA, CDC42BPB, CDC42EP4, CDC42SE2, CDC50B, CDCP1, CDH1, CDK16, CDK17, CDNF, CDO1, CDV3, CES5A, CFAP119, CFAP263, CFAP95, CFB, CFD, CFI, CFL1, CFL2, CHI3L2, CHL1, CHMP2A, CHMP2B, CHMP4B, CHMP4C, CHMP5, CHMP6, CHP1, CHPF, CHST4, CIAPIN1, CIB1, CIB4, CKAP4, CKM, CLDN12, CLDN3, CLDN4, CLDN7, CLIC1, CLIC4, CLIC5, CLINT1, CLMN, CLSTN1, CLTC, CMBL, CMPK1, CMTM2, CNBP, CNDP1, CNDP2, CNNM3, CNOT12, CNP, CNPY2, CNPY3, CNTFR, COASY, COG6, COL17A1, COL21A1, COL6A2, COPA, COPG2, COPS2, COPS3, COPS4, COPS7B, CORO1A, CORO1B, COTL1, CP, CPA5, CPD, CPNE1, CPNE2, CPNE3, CPQ, CPT2, CPTP, CPVL, CPXM1, CRABP1, CRAT, CREB3L1, CREB3L2, CREG1, CRIP2, CRISP1, CRISP2, CRK, CRNN, CRTAC1, CRYL1, CRYZ, CS, CSAD, CSDE1, CSE1L, CSNK1A1, CSNK1G1, CSNK1G2, CSNK1G3, CSNK2A1, CSNK2A2, CSNK2B, CSRP2, CST11, CST3, CST6, CSTA, CTDSP1, CTDSPL, CTH, CTNNB1, CTNND1, CTPS1, CTSA, CTSB, CTSC, CTSD, CTSF, CTSH, CTSS, CTSV, CTSZ, CTTN, CTTNBP2NL, CUBN, CUL1, CUL2, CUL3, CUL4A, CUL4B, CUL5, CUTA, CUTC, CXADR, CXCL16, CXCL9, CYB5A, CYBB, CYFIP1, CYFIP2, CYLC2, CYRIB, CZIB, DAAM1, DAB2, DAG1, DARS1, DAZAP1, DBNL, DCAF6, DCLK2, DCTN1, DCTN2, DCTN3, DCTN4, DCTN6, DCUN1D1, DDAH2, DDB1, DDC, DDX1, DDX3X, DEFB119, DEFB123, DEFB124, DEFB129, DENND3, DENR, DGKA, DHDH, DHFR, DHRS1, DHRS11, DHRS12, DIAPH1, DIP2B, DIP2C, DIS3L2, DKKL1, DLAT, DLD, DLST, DMGDH, DNAH1, DNAH17, DNAH3, DNAH6, DNAH8, DNAJA2, DNAJA4, DNAJB2, DNAJB4, DNAJB6, DNAJC10, DNAJC13, DNAJC3, DNAJC5, DNAJC5B, DNAJC5G, DNAJC7, DNALI1, DNASE1L1, DNASE1L3, DNASE2, DNM2, DNPEP, DNPH1, DOCK1, DOCK5, DOCK9, DOK1, DOP1B, DPEP1, DPEP3, DPP3, DPP4, DPYSL2, DPYSL3, DRC7, DRC9, DRG1, DSC2, DSC3, DSG2, DUOX1, DUOX2, DUOXA1, DYDC1, DYNLL1, DYNLL2, DYNLRB2, DYNLT1, DYNLT2, ECI2, ECM1, ECPAS, ECRG4, EDIL3, EEF1AKMT2, EEF1B2, EEF1G, EEF2, EFCAB14, EFCAB5, EFCAB6, EFEMP1, EFNA1, EFNA3, EFNB1, EFR3A, EGFR, EGLN1, EHD1, EHD3, EHD4, EIF2A, EIF2S1, EIF3A, EIF3B, EIF3C, EIF3D, EIF3F, EIF3G, EIF3H, EIF3I, EIF3J, EIF3K, EIF4B, EIF4E, EIF4H, EIF5, EIF5A, EIF6, ELMO1, ELMO2, ELMO3, ELOB, ELSPBP1, EMB, EML2, EMP1, ENO1, ENO3, ENOPH1, ENOSF1, ENPP1, ENPP2, ENPP3, ENPP4, ENPP5, ENTPD3, ENTPD6, ENTREP3, EPB41L1, EPB41L4A, EPCAM, EPHX1, EPHX2, EPM2AIP1, EPN1, EPN2, EPRS1, EPS8, EPS8L1, ERAP1, ERAP2, ERBB2, ERGIC1, ERLIN2, ERO1A, ERP29, ERP44, ESAM, ESD, ESF1, ESM1, ESPN, EVPL, EWSR1, EXOC1, EXOC2, EXOC3, EXOC5, EXOC6, EXOC6B, EXOC7, EZR, F11R, F3, F5, FABP3, FABP4, FABP5, FABP6, FADD, FAF1, FAHD2A, FAM161A, FAM168A, FAM177A1, FAM221A, FAM221B, FAM234A, FAM234B, FAM25A, FAM3B, FAM3C, FASN, FAT1, FBLN5, FBLN7, FBP1, FBXL20, FCGR1A, FCHSD2, FERMT1, FERMT2, FETUB, FGA, FGB, FGF19, FGG, FGL2, FH, FHL1, FIS1, FKBP11, FKBP1A, FKBP2, FKBP3, FKBP4, FLAD1, FLNB, FLOT1, FLOT2, FLT4, FMNL1, FMNL2, FN1, FN3KRP, FNBP1, FNBP1L, FNDC1, FOLR1, FOLR2, FOLR3, FOS, FRK, FRZB, FSCB, FSIP2, FTH1, FTMT, FUCA1, FUCA2, FURIN, FYB2, G6PD, GAA, GAB1, GABARAPL1, GABARAPL2, GALE, GALK1, GALK2, GALM, GALNS, GALNT1, GALNT10, GALNT12, GALNT2, GALNT3, GALNT5, GALNT7, GALT, GANAB, GAPDH, GAPDHS, GAPVD1, GARIN3, GARIN5B, GARS1, GART, GAS2L1, GATD3, GBA1, GBE1, GC, GCA, GCHFR, GCLC, GDE1, GDI1, GDI2, GET3, GET4, GFPT1, GFUS, GGA2, GGA3, GGCT, GGH, GGTA1, GIPC1, GIPC2, GK2, GK5, GLA, GLB1, GLB1L, GLG1, GLIPR1L1, GLIPR2, GLMN, GLO1, GLRX, GLRX3, GLUL, GLYCTK, GM2A, GMCL1, GMDS, GMFB, GMPPA, GMPPB, GMPR2, GNA11, GNA13, GNA14, GNAI1, GNAI2, GNAI3, GNAO1, GNAQ, GNB1, GNB2, GNB4, GNE, GNG12, GNG2, GNG3, GNG5, GNG7, GNL1, GNMT, GNPDA1, GNPDA2, GNPNAT1, GNPTAB, GNPTG, GNS, GOLGA7, GOLGA7B, GOLM1, GOLPH3, GOLPH3L, GOT1, GOT1L1, GOT2, GPD1L, GPD2, GPHN, GPI, GPR108, GPRC5B, GPX2, GRB2, GRHPR, GRK4, GRK5, GRK6, GRN, GSK3A, GSK3B, GSPT1, GSR, GSS, GSTA1, GSTM3, GSTZ1, GXYLT1, H6PD, HACE1, HADH, HADHA, HAGH, HARS1, HBB, HDDC2, HDDC3, HDHD2, HEBP1, HEBP2, HERC4, HEXA, HGS, HIBCH, HIKESHI, HINT2, HINT3, HIP1, HK1, HK2, HK3, HNMT, HNRNPA2B1, HNRNPH1, HNRNPH3, HOMER1, HOMER3, HOOK1, HPRT1, HPX, HRAS, HSCB, HSD17B10, HSD17B14, HSDL2, HSP90AA1, HSP90AB1, HSP90B1, HSPA13, HSPA1A, HSPA2, HSPA4, HSPA4L, HSPA5, HSPA8, HSPA9, HSPB1, HSPB9, HSPBP1, HSPD1, HSPH1, HTATIP2, HTRA1, HTT, HUWE1, HYAL2, HYCC1, HYDIN, HYI, HYOU1, IAH1, ICAM1, IDE, IDH1, IDH2, IDS, IFI30, IFNGR1, IGBP1, IGF2R, IGFBP2, IGFBP4, IGFBP5, IGFBP6, IGSF5, IHH, IL15RA, IL1RAP, IL36G, IL4R, IL6ST, ILDR1, ILDR2, ILK, IMMT, IMPA1, IMPDH1, IMPDH2, INPP1, INSL6, IPO5, IPO9, IQCB1, IQCN, IQGAP1, IQGAP2, IRF6, IRS4, ISOC1, IST1, ISYNA1, ITCH, ITFG1, ITGA3, ITGAM, ITGAV, ITGB1, ITGB1BP1, ITGB2, ITIH4, ITM2B, ITPA, ITPR2, IVL, IZUMO1, IZUMO4, JAK1, JAK2, JAM3, JCHAIN, JPT1, JUP, KCMF1, KCNQ1, KCNU1, KIAA0319L, KIAA1549, KIAA2013, KIDINS220, KIF5B, KLHL10, KNG1, KNL1, KNTC1, KPNA4, KPNB1, KRAS, KRIT1, KRT13, KRT17, KRT18, KRT7, KRT8, KTN1, KYAT3, L1CAM, LAMA1, LAMA5, LAMC1, LAMC2, LAMP1, LAMP2, LANCL1, LANCL2, LAP3, LASP1, LBP, LCMT1, LCN2, LCP1, LDHA, LDHAL6B, LDHB, LGALS3, LGALS3BP, LGMN, LHFPL2, LHPP, LIFR, LIMK1, LIN7C, LIPA, LIPE, LIPH, LIPI, LITAF, LLGL2, LMAN1, LMAN2, LMLN, LMNA, LMNTD2, LMTK2, LNPEP, LOXL1, LPAR3, LPO, LPP, LRATD1, LRATD2, LRBA, LRG1, LRP10, LRP2, LRP8, LRPAP1, LRRC40, LRRC45, LRRC57, LRRD1, LRSAM1, LSM1, LSR, LTA4H, LTF, LUZP2, LY6G5C, LY6G6C, LY6K, LYN, LYPD4, LYPD6, LYPD6B, LYPD8, LYPLA1, LYPLA2, LYPLAL1, LYZL4, LYZL6, LZTFL1, M6PR, MAGI1, MAN2B1, MAN2C1, MANBA, MANBAL, MANF, MANSC1, MAP2K1, MAP2K2, MAP2K4, MAP3K5, MAP4, MAPDA, MAPK1, MAPK10, MAPK3, MAPK8, MAPRE1, MAPRE2, MASP1, MAT1A, MAT2A, MAT2B, MB, MBLAC1, MBTPS1, MC4R, MDGA2, MDH1, MDH2, ME1, MEAK7, MECR, MEGF8, MELTF, MESD, METAP1, METRNL, MFGE8, MFSD6, MGAT1, MGAT2, MGRN1, MIA3, MICALL1, MIEN1, MIF, MINDY1, MINDY3, MINPP1, MIX23, MLEC, MME, MMEL1, MMP2, MMP7, MOCS2, MOCS3, MON2, MPC2, MPDZ, MPI, MPO, MPP1, MPST, MPZL1, MPZL2, MPZL3, MRAS, MRI1, MROH1, MROH2B, MROH7, MROH8, MRTFB, MS4A14, MS4A5, MSMB, MSN, MSRA, MSRB1, MT-ATP8, MT-CO2, MTAP, MTCH2, MTHFD1, MTHFR, MTMR2, MTR, MUC15, MVB12A, MVB12B, MVK, MVP, MYCBPAP, MYDGF, MYG1, MYH10, MYH9, MYO1B, MYO1C, MYO1D, MYO1E, MYO3B, MYO5A, MYO6, MYO9B, MYOF, NAA20, NAA25, NAAA, NAALAD2, NAALADL2, NAE1, NAGA, NAGK, NAGLU, NAMPT, NANS, NAPA, NAPEPLD, NAPG, NAPRT, NARS1, NASP, NAT9, NAXD, NAXE, NCCRP1, NCK1, NCK2, NCKAP1, NCSTN, NDRG2, NDRG3, NDRG4, NDUFA7, NDUFV2, NECAP1, NECTIN3, NECTIN4, NEDD8, NEO1, NEU1, NF2, NGLY1, NHERF1, NHLRC2, NIBAN1, NIBAN2, NIF3L1, NIPAL1, NIT1, NIT2, NME4, NME8, NMNAT3, NMRK1, NPC1, NPC2, NPEPL1, NPEPPS, NPLOC4, NPPC, NPTN, NQO1, NRAS, NRCAM, NRDC, NSF, NSFL1C, NT5C2, NT5E, NTAQ1, NUBP2, NUCB1, NUCB2, NUDC, NUDT16, NUDT2, NUDT5, NUDT9, NUP210L, NUP50, NUTF2, OARD1, OCIAD1, OCLN, OCRL, ODAD1, ODAD2, ODAD4, ODF1, ODF2, OGFOD3, OGN, OLA1, OLFML3, OPLAH, OS9, OSBP, OSBP2, OSMR, OSTF1, OTUB1, OTUD6B, OTUD7B, OTULIN, OVCH2, OXCT1, OXR1, OXSR1, OXT, P2RX2, PA2G4, PABPC1, PACS1, PACSIN1, PACSIN2, PAFAH1B1, PAFAH1B2, PAFAH1B3, PAG1, PAICS, PAK1, PAK2, PAK4, PALM, PALS1, PAM, PARD3B, PARD6B, PARK7, PARP10, PATJ, PBLD, PBXIP1, PCBP1, PCBP2, PCMT1, PCNA, PCYT1A, PDAP1, PDCD10, PDCD5, PDCD6, PDCD6IP, PDCL2, PDE10A, PDE1A, PDGFB, PDIA3, PDIA4, PDIA6, PDLIM1, PDPK1, PDXK, PDXP, PDZD11, PDZD9, PDZK1, PDZK1IP1, PEBP4, PEF1, PEPD, PFAS, PFDN1, PFDN2, PFDN5, PFDN6, PFKFB2, PFKFB4, PFKL, PFKM, PFKP, PGAM1, PGAM2, PGAP6, PGD, PGK1, PGK2, PGLS, PGLYRP1, PGM1, PGM2, PGM3, PGP, PGRMC2, PHACTR4, PHB2, PHGDH, PHPT1, PHYKPL, PI4K2B, PI4KA, PICALM, PIGR, PIK3IP1, PIK3R1, PIN1, PIN4, PIP4K2A, PIP4K2C, PIP5K1A, PIP5K1C, PIR, PITPNA, PITPNB, PITPNC1, PKD2L2, PKHD1, PKHD1L1, PKIB, PKM, PKN1, PKN2, PLA1A, PLA2G6, PLAA, PLAC9, PLBD1, PLBD2, PLCB3, PLCB4, PLCD1, PLCD4, PLCG2, PLCL2, PLCZ1, PLD3, PLEC, PLEKHA2, PLEKHA5, PLEKHB2, PLEKHF1, PLEKHF2, PLG, PLIN3, PLIN4, PLOD1, PLP2, PLPBP, PLPP1, PLS1, PLS3, PLSCR1, PLXNB1, PLXNB2, PMM2, PMVK, PNMA1, PNMT, PNPO, PODN, PPA1, PPA2, PPCDC, PPEF1, PPIB, PPIC, PPID, PPIF, PPIH, PPIL1, PPIL3, PPL, PPM1A, PPM1B, PPM1H, PPME1, PPP1CA, PPP1CB, PPP1CC, PPP1R14A, PPP1R16A, PPP1R1B, PPP1R2, PPP1R7, PPP2R1A, PPP2R1B, PPP2R2A, PPP2R5A, PPP2R5C, PPP2R5D, PPP2R5E, PPP3CB, PPP3CC, PPP3R2, PPP4C, PPP4R1, PPP5C, PPP6R3, PPT1, PPY, PRCP, PRDX1, PRDX2, PRDX4, PRDX5, PRDX6, PREB, PRELP, PREP, PRKAA1, PRKAB1, PRKACA, PRKAG1, PRKAR1A, PRKAR2A, PRKCA, PRKCD, PRKCSH, PRKCZ, PRKX, PRM1, PRMT5, PRNP, PROM1, PROM2, PROS1, PRPS1, PRPS2, PRPSAP2, PRRG4, PRSS22, PRSS23, PRSS50, PRSS54, PRUNE1, PRXL2A, PSAP, PSAT1, PSEN1, PSMA1, PSMA2, PSMA3, PSMA4, PSMA5, PSMA6, PSMA7, PSMA8, PSMB1, PSMB2, PSMB3, PSMB4, PSMB5, PSMB7, PSMC1, PSMC2, PSMC3, PSMC4, PSMC5, PSMC6, PSMD1, PSMD11, PSMD12, PSMD13, PSMD14, PSMD2, PSMD3, PSMD4, PSMD5, PSMD6, PSMD7, PSMD8, PSMD9, PSME1, PSME2, PSME4, PSMF1, PSMG2, PSMG4, PSPH, PSTPIP1, PSTPIP2, PTBP1, PTER, PTGDS, PTGES, PTGFRN, PTGR1, PTGR2, PTGS1, PTH, PTK7, PTP4A1, PTP4A2, PTPA, PTPN11, PTPN13, PTPN3, PTPN6, PTPRC, PTPRJ, PTPRK, PTPRZ1, PTRHD1, PTTG1IP, PYCR3, PYGL, PYY, QDPR, QPCT, QRICH2, QSOX1, RAB10, RAB11A, RAB11B, RAB11FIP2, RAB11FIP4, RAB13, RAB14, RAB15, RAB18, RAB19, RAB1A, RAB1B, RAB21, RAB22A, RAB23, RAB24, RAB25, RAB2A, RAB2B, RAB31, RAB34, RAB4A, RAB4B, RAB5A, RAB5B, RAB5C, RAB6A, RAB7A, RAB8A, RAB8B, RAB9A, RABEP1, RABEPK, RABGGTA, RABGGTB, RAC1, RAC3, RACK1, RAD23A, RAD23B, RAD50, RAE1, RAF1, RALA, RALB, RALBP1, RALGAPA1, RALGAPB, RAN, RANBP1, RANBP17, RANBP9, RANGRF, RAP1A, RAP1B, RAP2B, RAP2C, RARRES1, RARS1, RASA1, RASA2, RASA4B, RASSF3, RBBP9, RBKS, RBM3, RBMX, RBP2, RBP4, RBX1, RCN2, RCVRN, RDX, REEP6, RELCH, REM1, RENBP, REPS1, REPS2, RET, RETN, RFFL, RGMB, RGN, RHCG, RHEB, RHOA, RHOB, RHOBTB3, RHOF, RHPN2, RIDA, RIT1, RLN3, RMDN2, RNASE1, RNASE12, RNASE9, RNASET2, RNF114, RNF123, RNF130, ROPN1, ROS1, RP2, RPE, RPIA, RPL18, RPL24, RPL27A, RPL4, RPL7A, RPL8, RPLP0, RPLP2, RPS11, RPS14, RPS17, RPS18, RPS2, RPS20, RPS21, RPS28, RPS3A, RPS6KA3, RPS7, RPS8, RRAS, RRAS2, RRBP1, RSPH1, RSPH3, RSPH6A, RSPRY1, RSU1, RTCA, RTCB, RTN3, RTN4R, RTRAF, RUVBL1, RUVBL2, RXRG, RYR3, S100A10, S100A13, S100A14, S100A16, S100A2, S100A4, S100A8, S100A9, S100B, S100G, SAMD15, SARAF, SARS1, SAT2, SBDS, SBF2, SBSN, SCAMP1, SCAMP2, SCAMP3, SCAMP4, SCARB1, SCCPDH, SCGB2A2, SCIN, SCPEP1, SCRN1, SCRN2, SCRN3, SCUBE2, SCYL2, SDCBP, SDCBP2, SDF4, SDHA, SEC14L2, SEC23B, SEC24D, SEL1L, SELENBP1, SELENOV, SELL, SELP, SEMA3F, SEMA4A, SENP3, SEPHS1, SEPTIN2, SEPTIN4, SEPTIN7, SERINC3, SERINC5, SERPINA1, SERPINA5, SERPINB1, SERPINC1, SERPINE1, SERPINE2, SERPINF1, SERPINF2, SERPING1, SFN, SFT2D2, SGSH, SGTA, SH3BGRL, SH3BP4, SH3GL1, SH3GLB1, SHBG, SHISA4, SHMT1, SIAE, SIL1, SIRPA, SIRT2, SIRT3, SKAP2, SLC12A6, SLC16A6, SLC17A5, SLC22A14, SLC22A16, SLC25A3, SLC25A31, SLC25A4, SLC25A5, SLC26A3, SLC26A4, SLC26A8, SLC29A1, SLC2A3, SLC2A5, SLC31A1, SLC34A2, SLC36A2, SLC38A10, SLC3A1, SLC3A2, SLC44A2, SLC44A4, SLC44A5, SLC46A2, SLC4A11, SLC4A8, SLC5A1, SLC5A12, SLC5A6, SLC6A16, SLC6A8, SLC9A1, SLC9C2, SLCO1A2, SLCO4C1, SLCO6A1, SLK, SMAD1, SMAD3, SMAD5, SMARCA1, SMIM1, SMPD1, SMPDL3B, SMS, SNAP23, SNAP25, SND1, SNF8, SNX1, SNX11, SNX2, SNX3, SNX33, SNX5, SNX6, SNX9, SOD1, SOD2, SORD, SORL1, SORT1, SPA17, SPACA1, SPACA9, SPACDR, SPAG1, SPAG17, SPAG8, SPAG9, SPART, SPAST, SPATA18, SPATA19, SPATA32, SPATC1, SPEF2, SPESP1, SPHK2, SPINK1, SPINK5, SPINT1, SPINT2, SPMAP2, SPMAP2L, SPON2, SPP1, SPPL2A, SPPL2B, SPR, SPTAN1, SPTBN4, SQOR, SRC, SRGAP2, SRGAP3, SRGN, SRI, SRPK2, SRPRA, SRR, SSBP1, SSC5D, SSH3, SSR4, ST13, ST14, ST3GAL1, ST6GAL1, ST6GALNAC1, STAM, STAMBP, STARD5, STAT1, STAT3, STAU1, STC1, STC2, STIP1, STK10, STK11, STK16, STK24, STK25, STK26, STK33, STK38L, STMN1, STOM, STRADA, STRAP, STUB1, STX11, STX12, STX19, STX2, STX4, STX7, STXBP2, STXBP3, STXBP5, SUCLA2, SUCLG1, SUCLG2, SUCO, SUGT1, SULF2, SUOX, SUSD1, SWAP70, SYAP1, SYK, SYNGR2, SYNGR4, SYPL1, TAGLN2, TAGLN3, TAOK1, TAOK2, TAOK3, TARS1, TATDN1, TAX1BP3, TBC1D10A, TBC1D10B, TBC1D13, TBC1D14, TBC1D24, TBCA, TBCB, TBCD, TBCE, TCN1, TCN2, TCP1, TES, TEX101, TEX55, TF, TFF3, TFG, TGM2, THOP1, THRAP3, THTPA, THUMPD3, TIMM44, TIMP1, TIMP2, TIPRL, TJP2, TKFC, TKT, TLN1, TLR2, TM9SF2, TM9SF3, TMBIM1, TMC5, TMC7, TMED10, TMED4, TMED7, TMEM106B, TMEM132A, TMEM132B, TMEM134, TMEM176A, TMEM190, TMEM231, TMEM53, TMEM59, TMEM67, TMOD3, TMPRSS12, TMPRSS2, TNFRSF12A, TNFRSF13B, TNFRSF19, TNFSF13, TNIK, TOM1, TOM1L1, TOMM22, TOR1B, TP53I11, TPD52, TPI1, TPK1, TPM1, TPM3, TPM4, TPMT, TPP1, TPP2, TPPP2, TPRG1L, TPST2, TRADD, TRAF3IP3, TRAF7, TRAPPC1, TRAPPC11, TRAPPC12, TRAPPC13, TRAPPC3, TRAPPC4, TRAPPC6B, TRAPPC8, TRAPPC9, TRIM25, TRIM42, TRIP10, TRMT112, TSG101, TSLIG1, TSLIG3C, TSN, TSNAX, TSPAN13, TSPAN14, TSPAN18, TSPAN5, TSPAN6, TSPAN8, TSSK1B, TSTD1, TTC1, TTC19, TTC38, TTC7A, TTLL12, TTR, TTYH3, TUBA4A, TUBA8, TUBB, TULP3, TWF1, TWSG1, TXN, TXN2, TXNDC17, TXNDC8, TXNL1, TXNRD1, UAP1, UBA1, UBA3, UBA5, UBA6, UBAC1, UBE2B, UBE2D3, UBE2D4, UBE2H, UBE2I, UBE2M, UBE2R2, UBE2V2, UBE3A, UBE3B, UBFD1, UBL3, UBQLN1, UBR4, UBTD2, UBXN1, UBXN11, UBXN6, UCHL1, UCHL5, UFC1, UFD1, UGGT1, UGP2, UMAD1, UNC13D, UNC45A, UNC93A, UPK2, UROD, USP12, USP14, USP15, USP4, USP5, USP7, UXS1, VAMP4, VAMP8, VAPA, VAPB, VASP, VAT1, VBP1, VCL, VCP, VDAC2, VEGFA, VIM, VIPAS39, VMO1, VNN2, VPS13A, VPS28, VPS29, VPS33A, VPS35, VPS36, VPS37B, VPS37C, VPS4B, VPS52, VRK3, VSTM5, VTA1, VTN, WARS1, WASF2, WASL, WBP2, WBP2NL, WDHD1, WDR1, WDR13, WDR20, WDR26, WDR37, WDR48, WDR6, WDR7, WDR77, WFDC2, WFDC3, WIPF2, WNK1, WWP2, XPNPEP1, XPO1, XPO7, XPR1, YARS1, YES1, YIPF3, YKT6, YOD1, YWHAB, YWHAE, YWHAG, YWHAH, YWHAQ, YWHAZ, ZAN, ZC2HC1B, ZC3H15, ZC3H6, ZDHHC2, ZDHHC20, ZFYVE19, ZNF106, ZNF185, ZNG1A, ZNRD2, ZNRF1, ZPBP, ZPBP2
Column: Table1.xlsx-Table_S5-Unnamed_1

Paper: PMC13581889 (part 1 of 2)
